Paper: PMC10565876 (part 2 of 21)
Gene lists read by software from the paper's tables and supplementary files (Rummagene). Names were converted to human gene symbols, whatever the organism studied; row order is not kept.

Column: mmc5.xlsx-ATG16L-PreyGene
Caption: Supplemental Table S5
Genes (1746): AAGAB, AAK1, AARS1, ABCA13, ABCD3, ABCE1, ABCF1, ABCF2, ABCF3, ABHD14B, ABHD15, ABI1, ACACA, ACACB, ACBD3, ACOT1, ACTN1, ACTN3, ACTN4, ADAMTSL3, ADAR, ADD1, ADD3, ADGRB1, ADNP, ADSL, AFG2A, AFG2B, AFG3L2, AFTPH, AGBL5, AGFG1, AGPS, AGTPBP1, AHCTF1, AHCY, AHCYL1, AHCYL2, AHNAK, AHNAK2, AHSA1, AIMP2, AKAP1, AKAP10, AKAP12, ALDH3A2, ALMS1, AMIGO2, AMPD2, ANAPC1, ANAPC4, ANGEL1, ANK3, ANKHD1, ANKIB1, ANKLE2, ANKRD17, ANKRD28, ANKRD40, ANKRD50, ANKRD52, ANKS1A, ANLN, ANXA1, ANXA2, AP1AR, AP1G1, AP2B1, AP2S1, AP3B1, AP3D1, AP4E1, APBB1, APBB2, APC, APC2, APPL1, APPL2, ARAF, ARAP1, ARAP2, ARAP3, ARCN1, ARF3, ARF4, ARFGAP1, ARFGAP2, ARFGAP3, ARFGEF2, ARFGEF3, ARFIP1, ARFIP2, ARHGAP1, ARHGAP12, ARHGAP21, ARHGAP29, ARHGAP31, ARHGAP32, ARHGAP35, ARHGDIA, ARHGEF10, ARHGEF11, ARHGEF16, ARHGEF17, ARHGEF18, ARHGEF2, ARHGEF28, ARHGEF40, ARID1B, ARL13B, ARPC4, ARPIN, ASAP1, ASCC3, ASNS, ASPSCR1, ATE1, ATG13, ATG2A, ATG2B, ATG3, ATG5, ATG9A, ATN1, ATP5F1A, ATP5F1B, ATP6V1A, ATP6V1B2, ATP6V1G3, ATR, ATXN2L, AVL9, AZI2, BACH1, BAG2, BAG3, BAIAP2, BAIAP2L1, BAZ1A, BAZ1B, BAZ2A, BBS2, BBS7, BCAR1, BCAR3, BCAS3, BCCIP, BCL2L2, BCL9, BICD2, BIN1, BIN3, BIRC6, BLTP3A, BLTP3B, BNIP2, BOD1L1, BOLA2, BPIFC, BPNT1, BPTF, BRAP, BRIP1, BSDC1, BUB1B, BUB3, BZW1, C2CD4C, CACNA1A, CACUL1, CACYBP, CAD, CALB2, CALD1, CALM3, CAMK4, CAMSAP1, CAMSAP2, CAMSAP3, CAP1, CAPZA1, CAPZA2, CAPZB, CARD11, CARMIL1, CARMIL2, CARS1, CASP4, CASP8, CAST, CAV1, CAV2, CAVIN1, CBL, CC2D1A, CCDC102A, CCDC102B, CCDC124, CCDC138, CCDC14, CCDC174, CCDC18, CCDC183, CCDC186, CCDC22, CCDC25, CCDC43, CCDC47, CCDC50, CCDC6, CCDC66, CCDC77, CCDC85C, CCDC88A, CCDC93, CCNB1, CCNJL, CCNK, CCP110, CCS, CCSER2, CCT2, CCT4, CCT5, CCT6A, CCT8, CCZ1, CD2AP, CD44, CDC23, CDC37, CDC42BPG, CDCA3, CDK1, CDK17, CDK2, CDK5RAP2, CDKL3, CDR2L, CDV3, CELF1, CEMIP2, CENPH, CEP112, CEP131, CEP152, CEP170, CEP170B, CEP192, CEP250, CEP295, CEP350, CEP43, CEP44, CEP55, CEP63, CEP78, CEP85, CEP89, CEP95, CEP97, CFAP36, CFL1, CHD4, CHD6, CHD7, CHMP2B, CHMP4B, CHMP5, CHMP7, CHORDC1, CIAPIN1, CIC, CIP2A, CKAP5, CLASP1, CLASP2, CLCN7, CLEC16A, CLIC1, CLIC4, CLINT1, CLMN, CLTC, CLTCL1, CLUH, CNDP2, CNN2, CNN3, CNOT1, CNOT10, CNOT11, CNOT12, CNOT3, CNOT4, CNTRL, CNTROB, COBLL1, COG1, COMMD8, COPA, COPB1, COPB2, COPG2, COPRS, COPS3, COPZ1, COPZ2, CORO1B, CORO1C, CPLX1, CPNE3, CPNE5, CPNE8, CPSF2, CPSF3, CPSF6, CRACD, CRACR2A, CRK, CRKL, CROCC, CRTC1, CRTC2, CRYBG3, CSDE1, CSE1L, CSNK1A1, CSPP1, CSRP1, CSTB, CSTF2, CSTF2T, CTIF, CTNNA1, CTNNBL1, CTNND1, CTPS1, CTTN, CTTNBP2NL, CUEDC2, CUL2, CWC15, CWC27, CWF19L2, CXADR, CYFIP1, CYLD, DAB2, DARS1, DBN1, DBNL, DCP1A, DCP1B, DCTN1, DCTN2, DCTN4, DDHD1, DDI2, DDX10, DDX19A, DDX21, DDX39A, DDX39B, DDX3X, DDX42, DDX43, DDX5, DDX6, DENND4A, DENND4C, DENND5A, DENND5B, DEPDC1B, DHPS, DHRS2, DHX15, DHX29, DHX32, DHX36, DHX9, DIAPH1, DIAPH2, DIAPH3, DICER1, DIP2A, DIXDC1, DLG1, DLG5, DLGAP5, DMD, DMTN, DMXL1, DNAAF2, DNAH5, DNAJB1, DNAJC13, DNAJC7, DNM1L, DNMBP, DNMT1, DOCK6, DOCK7, DOK1, DPYSL2, DPYSL3, DPYSL4, DRG2, DROSHA, DSG1, DSG2, DSP, DST, DTX3L, DUS2, DUT, DVL1, DVL2, DVL3, DYNC1H1, DYNC1I2, DYNC1LI1, DYNC1LI2, DYNLL1, ECD, ECPAS, EDC4, EDF1, EEF1A1, EEF1A2, EEF1B2, EEF1D, EEF1G, EEF2, EEF2K, EFHD2, EFR3A, EFTUD2, EGFR, EHBP1, EHBP1L1, EHD1, EIF2A, EIF2AK2, EIF2B5, EIF2S1, EIF2S2, EIF3A, EIF3B, EIF3C, EIF3D, EIF3E, EIF3F, EIF3G, EIF3J, EIF3L, EIF4A1, EIF4A2, EIF4B, EIF4E, EIF4ENIF1, EIF4G2, EIF4G3, EIF4H, EIF5, EIF5A, EIF5B, ELAC2, ELFN1, ELFN2, ELMO2, ELOC, ELP4, ELP6, EMD, EML4, ENAH, ENDOD1, ENO1, ENSA, ENTR1, EPB41, EPB41L1, EPB41L5, EPG5, EPHA2, EPHA7, EPN2, EPPK1, EPRS1, EPS15, EPS15L1, EPS8L2, ERBIN, ERC1, ERC2, ERCC6L, ERO1A, ESF1, ESYT1, ETF1, EXOC1, EXOC3, EXOC4, EXOC5, EXOC6, EXOC6B, EXOC7, EZR, FAM107B, FAM114A1, FAM114A2, FAM120A, FAM135A, FAM161A, FAM171A1, FAM171B, FAM193A, FAM91A1, FARSB, FASN, FAT4, FBH1, FBL, FBXO30, FERMT2, FHIP1A, FHIP2A, FHL1, FHOD1, FKBP15, FKBP3, FKBP4, FLII, FLNA, FLNB, FLNC, FMNL1, FNBP1L, FNDC3A, FNIP1, FRYL, FSCN1, FTO, FUBP1, FUBP3, FUS, FXR1, G3BP1, G6PD, GAK, GAPDH, GAPVD1, GART, GBA2, GBF1, GCC2, GCN1, GCOM1, GEMIN5, GGA1, GGA2, GGA3, GIGYF1, GIGYF2, GIPC1, GIT1, GLI2, GLI3, GLMN, GMPS, GNB2, GOLGA2, GOLGA3, GOLGA5, GOLGB1, GORASP2, GPHN, GPHRB, GPN1, GPRASP2, GPRC5A, GPRC5C, GPRIN1, GRIPAP1, GSDMD, GSDME, GSK3B, GSPT1, GSPT2, GTF2A1, GTF2E1, GTF3C1, GTF3C5, GYG1, H1-0, H1-10, H2AC11, H2BC13, H2BC3, H3-4, H4C1, HACD3, HAT1, HAUS6, HBS1L, HCFC1, HDAC2, HDAC5, HDAC6, HDLBP, HEATR5A, HEATR5B, HEBP1, HECTD4, HELZ, HERC1, HGS, HINT1, HIP1, HIVEP2, HJURP, HK1, HLCS, HMCN1, HMMR, HNRNPA0, HNRNPA1, HNRNPA2B1, HNRNPA3, HNRNPD, HNRNPF, HNRNPH3, HNRNPK, HNRNPL, HNRNPM, HNRNPR, HNRNPU, HOOK2, HPS4, HPS5, HS1BP3, HSD17B10, HSP90AA1, HSP90AB1, HSP90B1, HSPA1A, HSPA4, HSPA5, HSPA8, HSPA9, HSPB1, HSPH1, HTT, HUWE1, IARS1, IBTK, IDH1, IFIT1, IFIT3, IFIT5, IFT172, IFT20, IFT57, IFT74, IGBP1, IGF2BP2, IGF2R, IL18, ILDR2, IMPDH2, INF2, INPP5F, INPPL1, IPMK, IPO11, IPO4, IPO5, IPO7, IPO8, IPO9, IRAK1, IRF2BPL, IRS1, ISG15, ISY1, ITGB1, ITGB5, ITPRID2, ITSN2, JCAD, JMJD1C, JPT1, JUP, KALRN, KANK2, KARS1, KATNA1, KATNAL1, KATNIP, KCNG4, KDM3B, KDM6A, KEAP1, KHSRP, KIAA0586, KIAA0753, KIAA1217, KIAA1671, KIDINS220, KIF11, KIF13A, KIF13B, KIF14, KIF15, KIF16B, KIF1B, KIF21A, KIF2C, KIF3A, KIF3B, KIF4A, KIF5B, KIF7, KIFBP, KIFC3, KIRREL1, KIZ, KLC2, KLC3, KNL1, KNTC1, KPNA1, KPNA3, KPNB1, KPRP, KRI1, KRT18, KTN1, KXD1, LAMA1, LAMB1, LAMTOR1, LARP1, LARP4, LARS1, LAS1L, LASP1, LAT2, LBR, LCP1, LCT, LDHA, LDHB, LENG8, LGALS1, LGR4, LIG3, LIMA1, LIMCH1, LIMD1, LINGO4, LLGL1, LMNA, LMTK2, LNPEP, LPP, LRBA, LRCH1, LRCH3, LRP1, LRP1B, LRP8, LRPPRC, LRRC7, LRRFIP1, LRTM3, LSG1, LSM14B, LSR, LTN1, LTV1, LUZP1, LZIC, LZTFL1, LZTS2, M1AP, MACF1, MACROH2A1, MADD, MAEA, MAGEA4, MAGEB2, MAGED1, MAGED2, MAGI1, MALT1, MAP1B, MAP2, MAP3K20, MAP4, MAP4K4, MAP4K5, MAP7D3, MAPK1, MAPRE1, MAPRE2, MAPT, MARF1, MARK2, MAST2, MAST4, MASTL, MATR3, MAVS, MAZ, MB21D2, MCAM, MCCC1, MCCC2, MCRIP1, MDH2, MED1, MELK, METTL2B, MGA, MIA3, MICAL3, MICALL1, MICALL2, MIOS, MIS18A, MISP, MITF, MLH1, MLXIP, MOB3A, MOCS2, MON2, MPRIP, MRC2, MRE11, MROH2B, MRTFB, MSN, MSRB3, MSTO1, MTAP, MTCL1, MTHFD1, MTMR14, MTMR6, MTR, MUC16, MYCBP2, MYDGF, MYH1, MYH14, MYH6, MYH7B, MYH9, MYL12B, MYL6, MYLK, MYO1B, MYO1C, MYO1E, MYO5A, MYO6, MYO9B, MYOF, MYRF, N4BP1, N4BP2, NAA30, NAA35, NAA50, NACA, NANP, NAP1L1, NAP1L4, NARS1, NASP, NAV1, NAV3, NBAS, NBR1, NCAPD2, NCAPG, NCAPH, NCK1, NCK2, NCKAP5L, NCOA7, NDC80, NDE1, NDRG1, NDRG2, NECAP1, NECAP2, NECTIN2, NECTIN3, NEDD1, NEDD4, NEDD4L, NEK1, NEK9, NELFCD, NES, NEXN, NF1, NF2, NFAT5, NFATC1, NFKB1, NFKB2, NFKBIB, NFKBIE, NHERF1, NHLRC2, NHSL3, NIBAN2, NIN, NIPAL4, NMT1, NNMT, NOB1, NONO, NOP56, NOS1, NOXA1, NPEPPS, NPLOC4, NPM1, NPM3, NR3C1, NRBF2, NSF, NSFL1C, NT5C2, NUCKS1, NUCLEOLIN, NUDC, NUDCD3, NUDT2, NUDT5, NUFIP2, NUMA1, NUMB, NUMBL, NUP107, NUP133, NUP160, NUP214, NUP37, NUP43, NUP50, NUP54, NUP62, NUP85, NUP88, NUP93, NUP98, OCIAD1, OCRL, OFD1, OGA, OGT, OLA1, OPTN, ORC2, OSBPL10, OSBPL11, OXSR1, P4HB, PA2G4, PABPC1, PABPC4, PACS1, PACSIN2, PAGE2, PAICS, PAIP1, PAK2, PALD1, PALLD, PALM, PALM2AKAP2, PALS1, PAN2, PAPOLB, PAPOLG, PAPSS1, PARP1, PARP10, PARP12, PARP14, PARP4, PARP9, PARVA, PASK, PATJ, PATL1, PBK, PC, PCBP1, PCBP2, PCCA, PCCB, PCLAF, PCLO, PCMT1, PCNP, PCNT, PDAP1, PDCD4, PDCD5, PDCD6IP, PDCL, PDE5A, PDIA3, PDIA4, PDIA6, PDLIM3, PDLIM4, PDLIM5, PDLIM7, PDS5A, PDXDC1, PDZD4, PDZRN3, PEA15, PEAK1, PELP1, PEPD, PES1, PEX1, PEX14, PEX19, PEX5, PFAS, PFKFB2, PFKL, PGAM1, PGRMC2, PHACTR4, PHAX, PHB2, PHGDH, PHKA1, PHLDB1, PHLDB2, PICALM, PIH1D1, PIK3AP1, PIK3C2A, PIK3C2B, PIK3C3, PIK3CA, PIKFYVE, PINX1, PIP4K2A, PIP4K2C, PKD1, PKM, PKN2, PKP2, PKP3, PLAA, PLCB2, PLEC, PLEK2, PLEKHA1, PLEKHA5, PLEKHG1, PLEKHG3, PLEKHM1, PLEKHO2, PLIN3, PLS1, PLS3, PLXNA2, PNN, PNPLA6, POC5, PODXL, POLA1, POLH, POLR2B, PPFIA1, PPFIA4, PPFIBP1, PPIA, PPIB, PPID, PPM1B, PPM1H, PPME1, PPP1CA, PPP1CB, PPP1R12A, PPP1R13B, PPP1R13L, PPP1R16A, PPP1R16B, PPP1R18, PPP1R2, PPP1R37, PPP1R9A, PPP1R9B, PPP2R2A, PPP2R3A, PPP2R5C, PPP2R5D, PPP2R5E, PPP3CA, PPP4R1, PPP6R1, PPP6R2, PPP6R3, PRDM16, PRDX1, PRDX2, PRDX3, PRDX6, PREX1, PRIM2, PRKAB1, PRKAR2A, PRKDC, PRMT7, PRMT9, PRPF8, PRRC1, PRRC2A, PRRC2B, PRRC2C, PRUNE1, PSD3, PSMC2, PSMC3, PSMD1, PSMD12, PSMD2, PSMD3, PSMD4, PSMD8, PSME1, PSME2, PSPC1, PTBP1, PTK2, PTK2B, PTPN1, PTPN11, PTPN12, PTPN13, PTPN14, PTPN23, PUF60, PUM1, PXN, PYCR1, PYGL, PYM1, QPRT, R3HCC1L, R3HDM1, RAB11A, RAB11FIP1, RAB11FIP2, RAB11FIP5, RAB1B, RAB3GAP1, RAB3GAP2, RAB3IL1, RAB7A, RABEP1, RABGAP1, RABGAP1L, RABL6, RACK1, RAD18, RAI14, RALGAPA1, RAN, RANBP1, RANBP10, RANBP2, RANBP3, RANBP6, RANGAP1, RAPGEF2, RAPH1, RARS1, RASA1, RASAL2, RASSF2, RASSF5, RASSF8, RB1CC1, RBBP7, RBM10, RBM11, RBM19, RBM27, RBM39, RBMS2, RBMX, RBSN, RC3H1, RCC2, RDX, REEP4, RELA, RELL1, REPS1, RER1, RFC4, RGPD5, RHOT2, RIC8A, RICTOR, RIGI, RIMS1, RINT1, RIPK1, RIPK2, RLF, RNF103, RNF213, RNF214, ROBO1, ROCK2, ROR2, RPAP2, RPAP3, RPGRIP1L, RPL10, RPL11, RPL13, RPL14, RPL15, RPL17, RPL18, RPL18A, RPL19, RPL22, RPL23, RPL24, RPL27, RPL27A, RPL29, RPL3, RPL4, RPL5, RPL6, RPL7, RPL7A, RPL8, RPLP2, RPRD2, RPS11, RPS15A, RPS2, RPS23, RPS24, RPS3, RPS3A, RPS4X, RPS6, RPS6KA1, RPS6KB1, RPS6KC1, RPS7, RPS8, RPUSD2, RRBP1, RRM2, RRM2B, RTCB, RTN3, RTN4, RUFY1, RUFY2, RUSC2, RUVBL1, RUVBL2, RYR1, RYR2, S100A10, S100A11, S100Z, SACK1G, SAMD9, SAMD9L, SAP130, SAP30BP, SART1, SASS6, SBNO1, SCAMP1, SCAMP3, SCARF2, SCEL, SCFD1, SCN2A, SCYL1, SCYL2, SCYL3, SDAD1, SDCBP, SDR16C5, SEC13, SEC23IP, SEC24A, SEC24B, SEC31A, SECISBP2, SEH1L, SEMA4C, SENP2, SERBP1, SETD2, SF1, SF3A3, SF3B1, SF3B2, SF3B3, SFPQ, SH3BP2, SH3BP5L, SH3D19, SH3GL1, SH3KBP1, SH3PXD2B, SH3RF1, SHANK1, SHANK2, SHC1, SHCBP1, SHROOM1, SHROOM2, SHROOM3, SHTN1, SIK2, SIN3A, SIPA1, SIPA1L1, SIPA1L3, SIX4, SKA3, SLAIN2, SLC12A4, SLC12A7, SLC16A1, SLC1A5, SLC25A3, SLC25A5, SLC25A6, SLC2A3, SLC30A6, SLC35A2, SLC38A1, SLC38A2, SLC3A2, SLC4A7, SLC6A8, SLITRK4, SLK, SMAP1, SMAP2, SMCR8, SMG7, SMG9, SMNDC1, SMPD4, SNAP23, SNAP29, SND1, SNRPD1, SNRPD2, SNRPD3, SNRPE, SNW1, SNX1, SNX12, SNX2, SNX29, SNX3, SNX4, SNX5, SNX6, SNX7, SNX8, SNX9, SON, SORBS1, SORBS3, SOWAHC, SOX9, SPAG1, SPAG5, SPART, SPDL1, SPECC1, SPECC1L, SPEG, SPICE1, SPTA1, SPTAN1, SPTBN1, SQSTM1, SRCIN1, SRGAP2, SRP54, SRP68, SRP72, SRPK2, SRSF11, SRSF7, SSH1, SSH2, SSH3, SSX2IP, ST13, ST7, STAG1, STAG2, STAM, STAM2, STAMBP, STAT1, STAT2, STAT3, STAT5A, STAT6, STAU1, STAU2, STEAP3, STIP1, STK11, STK11IP, STK24, STK38, STK38L, STMN1, STRAP, STRIP1, STRIP2, STRN, STRN3, STRN4, STX10, STX12, STX5, STX6, STX7, STX8, STXBP4, SUGT1, SULT1C4, SUMO1, SURF4, SVIL, SWAP70, SYAP1, SYCE1, SYDE1, SYMPK, SYNCRIP, SYNE2, SYNJ1, SYNJ2, SYNPO, SYNRG, SYTL4, SZT2, TAB2, TACC1, TACC3, TAF1, TAF6, TAF7, TAGLN, TAGLN2, TANC1, TANC2, TANGO6, TANK, TAOK3, TARDBP, TARS1, TASOR, TASOR2, TBC1D1, TBC1D15, TBC1D2, TBC1D23, TBC1D25, TBC1D2B, TBC1D5, TBC1D8, TBCB, TBCD, TBCE, TBK1, TBKBP1, TCHP, TCOF1, TCP1, TEP1, TERF2, TEX2, TEX9, TFCP2, TFE3, TFEB, TFG, TFIP11, TFRC, TGFB1I1, THADA, THOP1, THRAP3, THUMPD3, TIGAR, TIPRL, TJP1, TJP2, TK1, TKT, TLE3, TLK1, TLN1, TLR10, TMEM184B, TMEM33, TMEM87A, TMF1, TMOD3, TMPO, TMSB4X, TNIK, TNIP1, TNPO1, TNPO2, TNRC6A, TNRC6B, TNRC6C, TNS1, TNS3, TOM1, TOX4, TP53BP2, TPD52, TPD52L2, TPM3, TPR, TPX2, TRAPPC9, TRIM25, TRIM26, TRIM36, TRIM37, TRIM38, TRIM47, TRIM56, TRIO, TRIP10, TRIP11, TRIP4, TRIP6, TRMT6, TRPM7, TSC1, TSC22D4, TSN, TTC1, TTC28, TTC4, TTC9C, TTF2, TTK, TTLL5, TTN, TUBA1B, TUBA1C, TUBA3E, TUBB, TUBB3, TUBB6, TUBGCP2, TUBGCP3, TUFM, TUT4, TWF1, TWF2, TXLNA, TXN, TXNDC12, TXNDC9, TXNL1, TYMS, U2SURP, UBA1, UBA6, UBAP1, UBAP2, UBAP2L, UBC, UBE2M, UBE2O, UBE2V1, UBE3A, UBFD1, UBIAD1, UBP1, UBR4, UBXN2B, UBXN6, UFD1, ULK1, UNC13B, UNC13D, UNC45A, UNK, UPF1, UQCRC1, URI1, USO1, USP10, USP13, USP14, USP15, USP24, USP32, USP34, USP36, USP47, USP5, USP54, USP8, USP9X, UTRN, VAMP2, VANGL1, VANGL2, VAPB, VARS1, VASP, VAT1, VBP1, VCL, VCP, VCPIP1, VDAC1, VDAC2, VDAC3, VIM, VIPAS39, VPS13C, VPS25, VPS33A, VPS33B, VPS45, VPS50, VPS51, VPS54, VPS8, VRK2, VTI1B, WAPL, WARS1, WASF2, WASHC2C, WASHC4, WASHC5, WBP11, WDFY1, WDHD1, WDR11, WDR33, WDR36, WDR43, WDR44, WDR45, WDR70, WDR81, WIPF2, WIPI1, WIPI2, WNK1, WNK3, WNK4, WWC2, WWC3, WWOX, XIAP, XIRP2, XRCC6, XRN1, YAP1, YARS1, YES1, YKT6, YTHDC2, YTHDF1, YTHDF2, YTHDF3, YWHAB, YWHAE, YWHAQ, YWHAZ, ZBTB21, ZBTB33, ZC2HC1A, ZC3H11A, ZC3H13, ZC3H14, ZC3H15, ZC3H7A, ZC3HAV1, ZDBF2, ZDHHC5, ZEB1, ZFAND4, ZFP36L1, ZFR, ZFYVE1, ZFYVE16, ZFYVE19, ZGRF1, ZNF185, ZNF224, ZNF280C, ZNF451, ZNF532, ZNF598, ZNF609, ZNF622, ZNHIT6, ZRANB2, ZSCAN21, ZW10, ZYX

Column: mmc5.xlsx-BTRC-Prey; mmc5.xlsx-BTRC-PreyGene
Caption: Supplemental Table S5
Genes (476): ABCD3, ABHD14B, ACACA, ACACB, ACOT1, ACTA1, ACTN4, ADAR, AHCTF1, AHNAK, AHNAK2, AHSA1, ALMS1, ALYREF, ANAPC1, ANKRD17, ANXA1, ANXA2, AP1G2, APC, APOD, ARF3, ARFGAP1, ARFGEF2, ARFGEF3, ARG1, ARGLU1, ARHGEF17, ARID1A, ARID1B, ARL6IP4, ASCC3, ATP2B1, ATP5F1A, ATP6V1A, ATP9B, ATR, ATXN2L, BAG3, BCAT1, BICD2, BLTP1, BOLA2, BTRC, C2CD4C, CACNA1D, CAD, CALD1, CALML5, CAPZB, CASD1, CASP14, CCDC180, CCT5, CCT6A, CCT8, CD2AP, CDA, CDC37, CEP131, CFL1, CHD1L, CHD4, CHD6, CHD8, CKAP5, CNN2, CNN3, CNOT1, COPB1, COPG2, COPS8, CORO1B, CPNE3, CRK, CRKL, CSDE1, CSE1L, CSRP2, CSTB, CSTF2T, CTNNA1, CTPS1, CTSB, CTTN, CYFIP1, DARS1, DCD, DCP1A, DCP1B, DDX39A, DDX3X, DDX5, DEK, DENND4C, DHRS2, DHX15, DHX38, DHX9, DIAPH2, DLD, DLG1, DLG5, DMD, DNAJC13, DNMT1, DOCK7, DPYSL2, DPYSL3, DSC1, DSG1, DSP, DST, DUT, DVL2, DYNC1H1, DYNLL1, ECD, EDC4, EEF1A1, EEF1D, EEF1G, EEF2, EFHD2, EIF4A1, EIF4B, EIF4G2, EIF5, EIF5A, ELAC2, ELOVL5, ENO1, EPB41, EPS8L2, ERBIN, ERC1, ESYT1, EVPL, EZR, FABP5, FAM135A, FAM171A1, FASN, FAU, FBL, FBXW11, FEN1, FLNA, FLNB, FLNC, FN3KRP, FSCN1, FUS, G6PD, GANAB, GAPDH, GART, GCN1, GEMIN5, GIGYF1, GIGYF2, GLOD4, GLRX, GMPS, GNB2, GTF2I, H1-0, H1-2, H1-4, H2AC18, H3C1, H4C1, HCFC1, HDAC6, HEATR5B, HELZ, HLCS, HNRNPA1, HNRNPA2B1, HNRNPF, HNRNPH3, HNRNPK, HNRNPL, HNRNPM, HNRNPR, HNRNPU, HSP90AA1, HSP90AB1, HSP90B1, HSPA6, HSPA8, HSPB1, HSPD1, HSPH1, HUWE1, IFIT5, IFT74, IGF2BP2, IL18, IPO7, JMJD1C, JPT1, JUP, KALRN, KANK2, KATNA1, KEAP1, KHSRP, KIAA1217, KPLCE, KPRP, KRT18, LANCL2, LASP1, LDHA, LDHB, LGALS1, LGALS7, LIMA1, LMNA, LPP, LRPPRC, LRTM3, LUC7L2, LYPLA2, MACF1, MAGEA4, MAGED2, MALRD1, MAP1B, MAP1S, MAP4, MCCC1, MCCC2, MCM3, MCM5, MCM6, MCM7, MDN1, MIF, MIS18A, MISP, MOV10L1, MRE11, MRTFB, MSH2, MSH6, MSRB3, MTHFD1, MTHFD1L, MYH14, MYH9, NACA, NAMPT, NASP, NCAPH, NES, NMT1, NONO, NPM1, NSD2, NSFL1C, NSUN2, NUDC, NUMB, NUP133, NUP214, PAGE2, PAICS, PALLD, PAPOLB, PARD3, PBK, PC, PCBP1, PCBP2, PCCA, PCCB, PCM1, PCNA, PCNP, PDCD10, PDCD6IP, PDIA3, PDIA6, PDLIM4, PDLIM5, PEAK1, PELO, PES1, PFKL, PFN2, PGAM1, PHGDH, PIP, PITHD1, PKM, PLCE1, PLEC, PLEKHA5, PLEKHM1, PLIN3, PLPBP, PLS3, PMS2, PNN, POGZ, POLA1, POU2F2, PPFIBP1, PPIA, PPME1, PPP1R13B, PPP2R2A, PRDX1, PRDX2, PRDX3, PRDX6, PRKDC, PRRC2A, PRRC2C, PTBP1, PUM1, PYCR1, RAB10, RAB11FIP1, RACK1, RAI14, RAN, RANBP2, RBM39, RBMX, RCC2, RECQL, RPL10, RPL11, RPL13, RPL14, RPL15, RPL18, RPL18A, RPL19, RPL21, RPL22, RPL23, RPL24, RPL26, RPL27, RPL27A, RPL29, RPL3, RPL4, RPL5, RPL6, RPL7, RPL7A, RPL8, RPS11, RPS12, RPS15A, RPS2, RPS23, RPS24, RPS27, RPS28, RPS3, RPS3A, RPS4X, RPS6, RPS8, RPS9, RSBN1L, RTCB, S100A16, S100A7, S100A8, S100A9, SAFB, SBNO1, SERBP1, SERPINB1, SERPINB12, SFPQ, SH3PXD2B, SIN3B, SIPA1L1, SLC12A6, SLC16A1, SLC25A3, SLC25A5, SLC25A6, SLTM, SMARCAD1, SMG7, SMPD4, SNRPD1, SNRPN, SNX1, SON, SPTBN1, SRGAP2, SRSF11, SRSF4, STAG1, STAT1, STAT3, STK38, SYNE2, SYNPO, SZT2, TAGLN2, TARDBP, TCOF1, TCP1, TGM1, TGM3, THOC2, THRAP3, TIPRL, TJP1, TK1, TLE3, TLN1, TMEM263, TNS3, TP53BP2, TPM3, TPR, TRANK1, TRIP6, TUBA1B, TUBA1C, TUBA3E, TUBB, TUBB4B, TUBB6, TUFM, TXN, TXNDC12, TXNDC5, TXNL1, U2AF2, UBAP2L, UBC, UBE2D3, UBE2L6, UBE2O, UBR2, UPP1, UQCRC1, UQCRC2, USP15, USP47, USP5, USP7, USP9X, UTRN, VCPIP1, VDAC2, VIM, WAC, WARS1, WIPI1, WIPI2, WWOX, XIAP, XPO5, XRN1, YWHAB, ZBTB21, ZBTB33, ZC2HC1A, ZC3HAV1L, ZGRF1, ZMYM4, ZNF185

Column: mmc5.xlsx-CIAO1-Prey
Caption: Supplemental Table S5
Genes (1641): AAK1, AARS1, AASDH, AASDHPPT, ABCA12, ABCA13, ABCD3, ABCE1, ABCF1, ABCF2, ABCF3, ABI1, ABLIM1, ACACA, ACACB, ACBD3, ACIN1, ACLY, ACOT1, ACSL3, ACTN1, ACTN3, ACTN4, ADAR, ADD1, ADD3, ADNP, AFDN, AFF4, AFG2A, AFG3L2, AFTPH, AGFG1, AHCTF1, AHCYL1, AHDC1, AHNAK, AHNAK2, AHSA1, AIMP2, AIP, AKAP1, AKAP12, ALDH3A2, ALDOA, ALG13, ALMS1, ALYREF, AMIGO2, AMPD2, ANAPC4, ANKHD1, ANKLE2, ANKRD17, ANKRD28, ANKRD50, ANKRD52, ANKS1A, ANLN, ANO10, ANP32E, ANXA1, ANXA2, AP3B1, AP3D1, APBB1, APC, API5, ARAP3, ARCN1, ARF3, ARFGAP1, ARFGAP2, ARFGAP3, ARFGEF2, ARFIP1, ARFIP2, ARHGAP1, ARHGAP12, ARHGAP29, ARHGDIA, ARHGEF10, ARHGEF16, ARHGEF18, ARID1A, ARID1B, ARID2, ARID3B, ARL6IP5, ARNT, ARPC2, ARPIN, ASAP1, ASCC3, ASNS, ASPSCR1, ATE1, ATG2B, ATG3, ATP5F1B, ATP6V1A, ATP9B, ATXN2, ATXN2L, ATXN3, AUP1, BAG2, BAG3, BAIAP2, BAIAP2L1, BAZ1A, BAZ1B, BAZ2A, BBX, BCAP31, BCAR1, BCAS3, BCCIP, BCL2L2, BCL9, BCL9L, BCLAF1, BIN1, BIRC6, BMP2K, BMS1, BPTF, BRAP, BRCA2, BRD4, BRIP1, BTAF1, BTF3, BTN3A3, BUB1B, BZW1, C2CD4C, CACTIN, CACUL1, CACYBP, CAD, CALD1, CALM3, CAMK4, CAMSAP1, CAMSAP2, CANT1, CAP1, CAPZA1, CAPZA2, CAPZB, CARMIL1, CARMIL2, CARS1, CASP4, CAST, CAVIN1, CBL, CBX3, CCAR1, CCAR2, CCDC124, CCDC174, CCDC22, CCDC25, CCDC43, CCDC47, CCDC50, CCDC6, CCDC85C, CCDC88A, CCDC93, CCNB1, CCNK, CCNT1, CCP110, CCS, CCT2, CCT3, CCT5, CCT6A, CCT8, CCZ1, CD2AP, CD44, CDC16, CDC23, CDC27, CDC37, CDC5L, CDC73, CDCA2, CDCA3, CDK1, CDK11B, CDK12, CDK2, CDK5RAP3, CDKAL1, CDR2L, CDV3, CELF1, CENPC, CENPF, CENPT, CEP170, CEP170B, CEP192, CEP250, CEP43, CEP44, CEP97, CFAP36, CFDP1, CFL1, CHAMP1, CHD1, CHD1L, CHD4, CHD6, CHD7, CHD8, CHERP, CHMP2B, CHMP4B, CHMP5, CHMP7, CHORDC1, CHTF18, CIAO1, CIAO2B, CIAO3, CIAPIN1, CIC, CIP2A, CISD1, CISD2, CIT, CKAP4, CKAP5, CKS1B, CLASP1, CLASP2, CLCC1, CLCN7, CLIC1, CLINT1, CLMN, CLTC, CLTCL1, CMTR1, CNDP2, CNN2, CNN3, CNOT1, CNOT12, COBLL1, COG3, COIL, COL6A5, COMMD8, COPA, COPB1, COPB2, COPG1, COPG2, COPZ1, COPZ2, CORO1B, CORO1C, CORO7-PAM16, CPLX1, CPNE3, CPSF3, CPSF6, CPSF7, CRACD, CRK, CRKL, CRNKL1, CROCC, CRYBG3, CSDE1, CSE1L, CSNK1A1, CSRP1, CSTB, CSTF2, CSTF2T, CT83, CTDP1, CTIF, CTNNA1, CTNNBL1, CTNND1, CTPS1, CTTN, CTTNBP2NL, CTU1, CUL4B, CWC15, CWC27, CWF19L1, CWF19L2, CYB5A, CYLD, CYP51A1, DAB2, DARS1, DBN1, DBNL, DCD, DCP1A, DCP1B, DCTN1, DCTN2, DCTN4, DDHD1, DDRGK1, DDX1, DDX10, DDX18, DDX19A, DDX20, DDX21, DDX39A, DDX3X, DDX41, DDX42, DDX43, DDX5, DDX6, DEK, DENND4C, DFFA, DHRS2, DHRS7, DHX15, DHX16, DHX29, DHX30, DHX36, DHX38, DHX8, DHX9, DIAPH1, DIAPH2, DICER1, DIDO1, DIP2A, DIS3L2, DKC1, DLG1, DLG2, DLG5, DLGAP5, DNAAF2, DNAH11, DNAJB1, DNAJC13, DNAJC17, DNAJC7, DNAJC8, DNAJC9, DNM1, DNM1L, DNMBP, DNMT1, DNTTIP2, DOCK7, DOK1, DPH5, DPYSL2, DPYSL3, DPYSL4, DSC1, DSG1, DSG2, DSP, DST, DTX3L, DUS2, DUT, DVL1, DVL2, DVL3, DYNC1H1, DYNC1I2, DYNC1LI1, DYNC1LI2, ECD, EDC3, EDC4, EDF1, EEF1A1, EEF1A2, EEF1B2, EEF1D, EEF1G, EEF2, EEF2K, EFHD2, EFTUD2, EHBP1, EHBP1L1, EHD1, EIF2A, EIF2S1, EIF2S2, EIF3A, EIF3B, EIF3C, EIF3D, EIF3E, EIF3F, EIF3G, EIF3J, EIF3L, EIF3M, EIF4A1, EIF4A2, EIF4B, EIF4E, EIF4ENIF1, EIF4G2, EIF4G3, EIF4H, EIF5, EIF5A, EIF5B, ELF2, ELFN2, ELMO2, ELOA, ELOC, ELOVL5, ELP1, ELP2, ELP3, ELP6, EMD, EML4, EMSY, ENAH, ENO1, ENSA, EP400, EPB41, EPB41L1, EPHA2, EPPK1, EPRS1, EPS15, EPS15L1, EPS8L2, ERBIN, ERC1, ERCC5, ERCC6L, ERH, ESF1, ESYT1, ETF1, EXOC3, EXOC4, EXOSC10, EYA3, EZR, FAAP20, FAM114A1, FAM114A2, FAM120A, FAM120B, FAM135A, FAM171A1, FAM50A, FAM91A1, FARSA, FARSB, FASN, FBL, FBXL18, FBXO30, FEN1, FERMT2, FHL1, FHOD1, FIP1L1, FKBP3, FKBP4, FLII, FLNA, FLNB, FLNC, FLOT2, FMNL1, FMR1, FNBP4, FNDC3A, FOXK1, FOXK2, FOXM1, FOXN2, FRMD1, FSCN1, FTO, FTSJ3, FUBP1, FUBP3, FUS, FXR1, FXR2, G3BP1, G6PD, GABPA, GAPDH, GAPVD1, GART, GATAD2A, GATAD2B, GBF1, GCN1, GDI2, GEMIN4, GEMIN5, GGA3, GIGYF1, GIGYF2, GIPC1, GLMN, GLRX3, GMPS, GNL2, GOLGA2, GOLGA3, GOLGA5, GORASP2, GPAT4, GPATCH1, GPATCH11, GPATCH4, GPATCH8, GPHN, GPKOW, GPN1, GPRIN1, GSDME, GSE1, GSPT1, GSPT2, GSTM4, GSTO1, GTF2A1, GTF2E1, GTF2E2, GTF2F1, GTF2F2, GTF2I, GTF3C1, GTF3C4, GTF3C5, GYG1, H1-0, H1-2, H1-4, H2AC12, H2BC13, H3C1, H4C1, HAT1, HAUS2, HAUS6, HBS1L, HCFC1, HDAC6, HDGF, HDGFL2, HDLBP, HEATR1, HEATR5B, HEBP1, HECTD3, HEXIM1, HGS, HINT1, HIVEP1, HIVEP2, HK1, HLCS, HLTF, HM13, HMGA1, HMGB1, HMGB3, HMGXB4, HMMR, HMOX2, HNRNPA0, HNRNPA1, HNRNPA2B1, HNRNPA3, HNRNPD, HNRNPDL, HNRNPF, HNRNPH1, HNRNPH3, HNRNPK, HNRNPL, HNRNPM, HNRNPR, HNRNPU, HNRNPUL1, HP1BP3, HS1BP3, HSF1, HSP90AA1, HSP90AB1, HSP90B1, HSPA1A, HSPA4, HSPA5, HSPA8, HSPB1, HSPH1, IBTK, IDH1, IFI16, IFIT3, IFIT5, IFT74, IGBP1, IGF2BP2, IGF2R, IK, ILF3, ILKAP, INF2, INPP5F, INPPL1, INTS12, INTS13, INTS4, IP6K1, IPMK, IPO11, IPO7, IPO9, IRAK1, IRF2BPL, IRS1, IST1, ISY1, ITGB1, ITPRID2, IWS1, JMJD1C, JPT1, JUN, JUNB, JUP, KALRN, KANK2, KARS1, KATNA1, KATNAL1, KATNAL2, KATNB1, KDM3B, KEAP1, KHDC4, KHSRP, KIAA1143, KIAA1217, KIAA1671, KIDINS220, KIF11, KIF13A, KIF13B, KIF14, KIF16B, KIF21A, KIF23, KIF2A, KIF2C, KIF3B, KIF4A, KIF5B, KLC1, KLC2, KMT2A, KNL1, KNOP1, KNSTRN, KNTC1, KPNB1, KPRP, KRABD2, KRT18, KTN1, L3MBTL3, LARP1, LARP4, LARS1, LAS1L, LASP1, LAT2, LBR, LCP1, LDHA, LDHB, LEMD3, LENG8, LGALS1, LIG1, LIG4, LIMA1, LIMCH1, LIMD1, LIN54, LINGO4, LLGL1, LMAN1, LMNA, LPP, LRCH2, LRPPRC, LRRC59, LRRFIP1, LSG1, LSM14B, LUC7L3, LUZP1, LYPLA2, LYZ, LZIC, LZTFL1, M1AP, MACF1, MACO1, MAGEA4, MAGEB2, MAGED2, MAGI1, MAK16, MAP1B, MAP1S, MAP2, MAP3K20, MAP4, MAP4K4, MAP4K5, MAP7D1, MAP7D3, MAPRE1, MAPRE2, MAPT, MARF1, MARK2, MAST2, MASTL, MATR3, MAVS, MB21D2, MBD3, MBOAT7, MCAM, MCCC1, MCIDAS, MCM3, MCM4, MCM6, MDC1, MED1, MEF2D, MEPCE, METTL14, METTL3, MFAP1, MGA, MIA2, MIA3, MICAL2, MICAL3, MICALL1, MIDEAS, MIS18A, MISP, MITF, MKI67, MLH1, MLLT1, MMS19, MNAT1, MOB3A, MOCS2, MPDZ, MPHOSPH10, MPP3, MPP7, MPRIP, MRE11, MRTFB, MSH6, MSN, MSRB3, MSTO1, MTA1, MTA2, MTDH, MTHFD1, MTMR12, MTMR14, MTMR6, MTR, MTUS1, MUC16, MVP, MYCBP2, MYH13, MYH14, MYH4, MYH7B, MYH8, MYH9, MYL6, MYLK, MYO1B, MYO1E, MYO6, MYO9B, N4BP1, N4BP2, NAA10, NACA, NACC1, NAMPT, NANP, NAP1L1, NAP1L4, NARS1, NASP, NAT10, NAV1, NBAS, NBN, NCAPG, NCAPH, NCK1, NCOA6, NCOA7, NCOR1, NCOR2, NDC1, NDRG1, NDRG3, NEB, NECAP1, NEDD1, NEDD8, NEK1, NEK9, NELFA, NELFCD, NELFE, NES, NEXN, NF2, NFAT5, NFATC4, NFKB1, NFKB2, NFKBIE, NFRKB, NHLRC2, NHSL3, NIBAN2, NKRF, NME2, NMT1, NOB1, NOL10, NOL11, NOL6, NOL8, NOL9, NOLC1, NONO, NOP2, NOP56, NOP58, NOSIP, NPAT, NPEPPS, NPLOC4, NPM1, NR2C1, NR2C2, NR3C1, NRBF2, NRBP1, NSF, NSFL1C, NSRP1, NSUN2, NT5DC1, NUCKS1, NUCLEOLIN, NUDC, NUDCD1, NUDCD3, NUDT2, NUDT21, NUDT5, NUFIP2, NUMA1, NUMB, NUMBL, NUP107, NUP133, NUP153, NUP160, NUP214, NUP37, NUP42, NUP50, NUP62, NUP88, NUP98, OCIAD1, ODAD4, OGA, OGFR, OGT, OLA1, OPTN, OR11H4, ORC2, ORC3, OSBPL11, OSBPL8, OSBPL9, OTUD4, OXSR1, PA2G4, PABPC1, PABPC4, PABPN1, PACSIN2, PAF1, PAGE2, PAICS, PAIP1, PAK2, PALD1, PALLD, PALM2AKAP2, PAPOLA, PAPOLB, PARD3, PARG, PARP1, PARP12, PARP4, PASK, PATJ, PATL1, PBK, PC, PCBP1, PCBP2, PCCA, PCF11, PCM1, PCMT1, PCNP, PCNT, PDAP1, PDCD5, PDCD6IP, PDCL, PDIA3, PDIA6, PDLIM1, PDLIM4, PDLIM5, PDLIM7, PDS5A, PDZRN3, PEA15, PEAK1, PEPD, PES1, PEX14, PEX5, PFAS, PFDN2, PFKFB2, PFKM, PFKP, PFN1, PFN2, PGAM1, PGRMC1, PGRMC2, PHACTR4, PHAX, PHF3, PHGDH, PHKA1, PHLDB1, PICALM, PIH1D1, PIK3AP1, PIK3C2A, PIP4K2A, PIP4K2C, PKHD1L1, PKM, PKN2, PLAA, PLCB2, PLEC, PLEKHA1, PLEKHA2, PLEKHA5, PLEKHG3, PLEKHM1, PLEKHO2, PLIN3, PLRG1, PLS1, PLS3, PML, PMS1, PMS2, PNISR, PNN, POGK, POGZ, POLA1, POLD1, POLD3, POLDIP3, POLH, POLR2A, POLR2B, POLR3A, POM121C, POR, PPFIBP1, PPFIBP2, PPHLN1, PPIA, PPID, PPIL2, PPIL4, PPM1G, PPME1, PPP1CA, PPP1CB, PPP1R10, PPP1R12A, PPP1R13L, PPP1R18, PPP1R2, PPP2R3A, PPP2R5D, PPP4R3A, PPP4R3B, PPP6R1, PPP6R3, PPWD1, PRCC, PRDX1, PRDX4, PRDX6, PREB, PRIM2, PRKAB1, PRKAR2A, PRKDC, PRMT7, PRPF3, PRPF31, PRPF40A, PRPF8, PRR11, PRRC1, PRRC2A, PRRC2B, PRRC2C, PRUNE1, PSIP1, PSMC2, PSMD1, PSMD12, PSMD2, PSMD3, PSMD4, PSMD8, PSME1, PSME2, PSME3, PSME3IP1, PSPC1, PTBP1, PTK2, PTPN1, PTPN11, PTPN12, PTPN2, PTPN23, PTPN6, PUF60, PUM1, PUS7, PXN, PYGL, PYM1, QKI, QRICH1, QSER1, R3HCC1L, RAB11FIP1, RAB11FIP5, RAB29, RAB3GAP1, RAB3GAP2, RABL3, RABL6, RAD21, RAF1, RAI14, RALY, RAN, RANBP1, RANBP2, RANGAP1, RAPGEF6, RAPH1, RARS1, RASSF2, RASSF5, RASSF8, RAVER1, RB1, RBBP6, RBCK1, RBM10, RBM11, RBM12, RBM14, RBM17, RBM22, RBM25, RBM26, RBM27, RBM33, RBM39, RBM5, RBM6, RBMX, RC3H1, RCC2, RDX, RECQL, RECQL5, RELA, REPS1, REXO4, RFC1, RFC4, RFX1, RHEB, RHOT2, RIC8A, RICTOR, RIGI, RIPK1, RIPK2, RNF113A, RNF213, RNF214, RNMT, RP9, RPA1, RPAP2, RPAP3, RPL14, RPL15, RPL18A, RPL22, RPL24, RPL3, RPL4, RPL6, RPL7A, RPL9, RPLP0, RPLP2, RPRD2, RPS11, RPS2, RPS21, RPS23, RPS3A, RPS6KA1, RPS8, RPUSD2, RRAGA, RRBP1, RREB1, RRM2, RRP12, RRS1, RSBN1, RSBN1L, RSL1D1, RSRC2, RTCB, RTF1, RTF2, RTN3, RTN4, RUVBL1, S100A11, SACK1G, SAFB, SAGE1, SAMD9, SAP130, SAP30BP, SAR1A, SART1, SART3, SBNO1, SCAF1, SCAF11, SCAF4, SCFD1, SCML2, SCYL2, SCYL3, SDCBP, SEC16A, SEC22B, SEC23IP, SEC24A, SEC24B, SEC31A, SEH1L, SENP6, SERBP1, SERPINB12, SET, SETD2, SETX, SF1, SF3A1, SF3B1, SF3B2, SF3B3, SFPQ, SH3BP5L, SH3GL1, SH3KBP1, SH3PXD2B, SH3RF1, SHC1, SHROOM2, SHTN1, SIN3A, SIN3B, SIPA1, SIPA1L1, SIRT2, SIX4, SKA3, SLAIN2, SLC1A5, SLC22A11, SLC25A5, SLC30A6, SLC35A2, SLC3A2, SLC4A1AP, SLC4A7, SLK, SLTM, SLU7, SLX9, SMAP1, SMARCA4, SMARCA5, SMARCAD1, SMARCC1, SMARCC2, SMARCE1, SMC4, SMCHD1, SMCR8, SMG7, SMG8, SMG9, SMNDC1, SMPD4, SMTN, SNAP23, SNAP29, SND1, SNRNP200, SNRPA1, SNRPD1, SNRPD2, SNRPD3, SNRPG, SNW1, SNX1, SNX2, SNX4, SNX5, SNX6, SNX8, SNX9, SOAT1, SON, SOWAHC, SOX9, SPAG5, SPAG7, SPART, SPATS2L, SPC24, SPDL1, SPEG, SPEN, SPTAN1, SQSTM1, SRFBP1, SRGAP2, SRP54, SRP68, SRP72, SRPK2, SRPRA, SRRM1, SRRM2, SRSF11, SSB, SSH1, SSH3, SSRP1, ST13, STAM, STAM2, STAMBP, STAT1, STAT2, STAT3, STAT6, STAU1, STAU2, STBD1, STEAP3, STIM1, STIM2, STIP1, STK38, STK4, STMN1, STRAP, STRIP1, STRN, STRN3, STT3B, STX5, STXBP4, SUB1, SUGP1, SUGP2, SUGT1, SUMO1, SUPT16H, SUPT6H, SURF4, SURF6, SUSD1, SVIL, SWAP70, SYAP1, SYCE1, SYNCRIP, SYNE1, SYNJ1, SYNJ2, SYNPO, SYNRG, SYTL2, SZT2, TAB2, TACC1, TACC3, TADA3, TAF1, TAF15, TAF2, TAF3, TAF6, TAF7, TAF9, TAGLN, TAGLN2, TANC1, TANGO6, TARDBP, TARS1, TASOR, TASOR2, TBC1D15, TBC1D2, TBC1D2B, TBC1D5, TBC1D8, TBCB, TBCE, TCERG1, TCF20, TCHP, TCOF1, TCP1, TDP2, TEX10, TEX2, TEX264, TFCP2, TFDP1, TFE3, TFIP11, THOC2, THRAP3, THUMPD3, TIPRL, TJP1, TJP2, TK1, TKT, TLK2, TLN1, TMEM214, TMOD3, TMPO, TMSB10, TMSB4X, TMX1, TNIP1, TNRC6B, TNS3, TOGARAM2, TOMM34, TOP2A, TOR1AIP1, TOX4, TP53BP1, TP53BP2, TP53I11, TPD52, TPD52L2, TPM3, TPR, TPX2, TRAF5, TRIM21, TRIM25, TRIM28, TRIM33, TRIM56, TRIO, TRIP4, TRIP6, TRMT1L, TRMT5, TRMT6, TSC1, TSNAX, TTC1, TTC28, TTC4, TTC9C, TTF2, TTN, TUBA1B, TUBA1C, TUBA3E, TUBB, TWF1, TWF2, TXNDC9, TXNL1, TYMS, U2AF2, U2SURP, UBA1, UBA6, UBAP1, UBAP2, UBAP2L, UBC, UBE2M, UBE2O, UBFD1, UBIAD1, UBP1, UBR4, UBR5, UBXN4, UFD1, UIMC1, UNC13D, UNC45A, UPF1, UPF2, UPF3B, URI1, USO1, USP10, USP14, USP15, USP16, USP28, USP32, USP34, USP36, USP47, USP5, USP7, USP8, UTP14A, UTRN, VANGL2, VAPA, VAPB, VARS1, VASP, VBP1, VCL, VCP, VCPIP1, VDAC2, VEZF1, VIM, VMA12, VPS13C, VPS33A, VPS33B, VPS50, VPS72, VRK2, VTA1, WAC, WAPL, WARS1, WASF2, WASHC2C, WBP11, WDHD1, WDR33, WDR36, WDR43, WDR44, WDR55, WDR70, WIPI1, WIPI2, WIZ, WNK1, WNK2, WWOX, XAB2, XIAP, XIRP1, XIRP2, XPC, XPO5, XPO7, XRCC1, XRCC5, XRCC6, XRN1, XRN2, YAP1, YARS1, YBX3, YEATS2, YKT6, YLPM1, YTHDC2, YTHDF1, YTHDF2, YTHDF3, YWHAB, ZBTB21, ZBTB33, ZBTB35, ZBTB9, ZC2HC1A, ZC3H11A, ZC3H14, ZC3H15, ZC3H18, ZC3H4, ZC3H7A, ZCCHC8, ZDBF2, ZDHHC5, ZFR, ZFYVE16, ZGRF1, ZHX3, ZMYM1, ZMYND15, ZNF114, ZNF148, ZNF185, ZNF207, ZNF280C, ZNF281, ZNF384, ZNF451, ZNF512, ZNF516, ZNF532, ZNF598, ZNF608, ZNF609, ZNF638, ZNF830, ZRANB2, ZSCAN21, ZW10, ZXDB, ZYX
